Paper: PMC3584472
Gene lists read by software from the paper's tables and supplementary files (Rummagene). Names were converted to human gene symbols, whatever the organism studied; row order is not kept.

Column: Cell-J-13-131.nxml--Unnamed_0
Caption: dopaminergic neurons, astrocytes, tenocytes and endothelial cells(7-10). They express specific and nonspecific surface markers (**Table 2**)  The CD markers of Mesenchymal stem cellsMarkerCD9CD13CD29CD44CD49eCD54CD55CD71CD73CD90CD105CD123CD124CD126CD127CD166ASMACD271
Genes (17): ACTA1, ALCAM, ANPEP, CD44, CD55, CD9, ICAM1, IL3RA, IL4R, IL6R, IL7R, ITGA5, ITGB1, NGFR, NT5E, TFRC, THY1
